Source: Rummagene, which extracts columns of genes from supplementary tables. Genes are given as human symbols even where the study used another organism, and not in the table's order.

Genes (28): A2M, AIF1, B2M, C1QA, C1QB, C1R, CAPG, CD44, CD86, CSF1, CSF1R, CTSH, CXCL9, FCGR2A, FCGRT, FPR1, IL10RA, IL13RA1, IL1R1, MAFB, SLA, SOCS3, SYK, TGFB2, TGFBI, TGFBR2, TLR2, TNFAIP3
Column: CN-22-1923.nxml-Table_1a-Gene

Genes (18): ADM, ALOX5AP, ANGPTL4, CA12, CAV1, CTSB, IGFBP3, IL6, LDHA, LGALS3, LOX, PGK1, PLAUR, SPP1, STC1, VEGFA, VEGFB, VEGFC
Column: CN-22-1923.nxml-Table_1b-Gene

Genes (13): ADAM12, CD163, CDH11, COL3A1, COL6A3, CYP1B1, FN1, GPNMB, IL1R1, LTBR, MGP, MRC1, THBS1
Column: CN-22-1923.nxml-Table_1c-Gene; CN-22-1923.nxml-Table_2c-Gene

Genes (12): BUB1B, CENPE, CENPF, CHEK1, CKS2, POLE2, RAMP1, RRM2, TK1, TOP2A, TRIO, UBE2C
Column: CN-22-1923.nxml-Table_1d-Gene

Genes (24): A2M, AIF1, B2M, C1QA, C1QB, C1R, CAPG, CD44, CD86, CSF1, CSF1R, CTSH, CXCL9, FCGR2A, FCGRT, FPR1, IL1R1, SOCS3, SYK, TGFB2, TGFBI, TGFBR2, TLR2, TNFAIP3
Column: CN-22-1923.nxml-Table_2a-Gene

Genes (17): ADM, ALOX5AP, ANGPTL4, CA12, CAV1, CTSB, IGFBP3, IL6, LDHA, LGALS3, LOX, PGK1, SPP1, STC1, VEGFA, VEGFB, VEGFC
Column: CN-22-1923.nxml-Table_2b-Gene

Genes (9): CENPF, CHEK1, CKS2, POLE2, RRM2, TK1, TOP2A, TRIO, UBE2C
Column: CN-22-1923.nxml-Table_2d-Gene

Genes (20): ANK3, BRINP1, FA2H, FAR1, GABRB2, GABRB3, GRIA2, GRID1, H3-3A, IGF1R, KCNK10, MBP, MOBP, MOG, MTURN, NEGR1, RDH10, SCD, SCN2A, SIK3
Column: CN-22-1923.nxml-Table_3-Gene

Genes (12): ANK3, FA2H, GABRB2, GABRB3, GRIA2, IGF1R, KCNK10, MBP, MOBP, MOG, SCD, SCN2A
Column: CN-22-1923.nxml-Table_4-Gene

Paper: PMC11284726
